Source: Rummagene, which extracts columns of genes from supplementary tables. Genes are given as human symbols even where the study used another organism, and not in the table's order.

Genes (92): CCIN WASF1 PEAK3 CROCC MYH9 FER NHERF1 DCTN1 FILIP1 GBP2 ACTL7B AVIL WASL SYNPO CORIN CTTNBP2NL ARPC1B ANKRD23 PALLD IQGAP1 FSCN3 SPECC1L NOTCH3 RINL MSRA FLNB CLIC5 ABLIM2 DBN1 MAD1L1 FLT1 TWF1 SHROOM4 SPPL2B LIMA1 ARHGAP33 PDLIM7 CDC42EP4 NPM3 NEB PDLIM5 APBB3 ACTN4 SCNN1D EZR AFAP1 ZNF268 ABL1 ZNF185 TRIOBP SVIL WASF2 VASP SNCA SMTN DENND2A SPTB PFN4 ARHGAP32 SYNPO2L ZNF74 MYO1E PEAK1 DDR2 KNTC1 ARPC5 CTNNA1 VILL SYNPO2 SPTA1 ABRA PDXP FSCN2 KALRN ACTA1 FMN2 JUP BCAR1 FLNA ULBP1 GSN KLHL17 SRCIN1 ABLIM1 NDC1 MTSS1 NPFFR2 LCP1 AHNAK MYO9B PDLIM3 LSP1
Column: GBB-18-na-s001.docx-0-Gene
Caption: language laterality measures and handedness are provided in Table 1, Figure 2 and Figure **S2**  Table S1. All putative mutations in actin cytoskeleton genes. Chr, chromosome; Ref, reference allele; Alt, alternative allele; MAF, maximum minor allele frequency across 1KG; ExAC, gnomAD populations; RS ID, refers the variant identity in dbSNP; AA, amino acid; PrD, probably damaging; PosD, possibly damaging. The RHLD and Ctrl columns show the numbers of these mutations in cases and controls (all were heterozygous). The 113 remaining genes in the actin cytoskeleton gene set, which had no mutations in this data set, were as follows: ABCB4, ABL2, ACACA, ACTA2, ACTB, ACTR2, ACTR3, ADAM17, AIF1L, ALDOA, AMPH, ANLN, ARC, ARHGAP21, ARHGAP35, ARHGAP6, ARPC1A, ARPC2, ARPC3, AUTS2, BAIAP2, BAIAP2L1, BAIAP2L2, BIN1, C10orf90, CALD1, CAPZA1, CAPZA2, CAPZB, CARMIL2, CASK, CATIP, CD2AP, CDC42EP3, CDH1, CENPQ, CFL2, CLIC4, CNN3, CNR1, CORO1C, CORO2A, CORO2B, CORO6, CRK, CTDP1, CTNNA2, DAPK1, DDX58, DHX9, DMTN, DSTN, FGR, FOXA3, FSCN1, FYB1, GABARAP, GAS2L3, H1F0, HAP1, HAX1, HNRNPC, HSPB7, IFIT5, INTS6, IPP, IQGAP2, IVNS1ABP, KANSL2, KLHL14, KLHL2, KLHL20, MARCKS, MPRIP, MSRB1, MYL2, MYLK3, MYOT, MYOZ1, MYOZ2, MYOZ3, NCOA5, ONECUT2, OPHN1, PGM1, PKNOX2, POU6F1, PPP1R12A, RAB22A, RAB5A, RARA, RND1, SEPT2, SEPT9, SORBS2, STK17B, STK38L, STOML2, TAF5, TARS, TAX1BP3, TLN2, TMEM63B, TOPBP1, TPM1, TPM2, TPM3, TRMT10A, TTC17, USH1G, WAS, WIPF1, ZNF174. Table S2. Mutation analysis of GO:0015629 “actin cytoskeleton” in relation to its child sets, and negative control gene sets of similar sizes to GO:0015629. Set size: number of genes within set. RHLD: instances of genes carrying mutations within RHLD cases; Total: instances of genes carrying mutations in RHLD cases and controls combined. The P‐value is shown from the exact binomial test, where the null probability was .4925 (33/67) participants being RHLD) and alternative hypothesis = “greater”. Negative control sets were identified which had set sizes similar to the actin cytoskeleton set, and no known links to the biology of left‐right asymmetry. Table S3. Mutation analysis of GO:0015629 “actin cytoskeleton” by different handedness groups. Test: instances of genes carrying mutations within the test group; Total: instances of genes carrying mutations in the test and contrast groups. Proportion = Test/Total. Null: null probability, given the proportion of test subjects for the contrast being tested. The P‐value is shown from the exact binomial test, with the alternative hypothesis = “greater”. Table S4. Mutation analysis of GO:0015629 “actin cytoskeleton” within each data set. Test: instances of genes carrying mutations within the test group; Total: instances of genes carrying mutations in the test and contrast groups. Proportion = Test/Total. Null: null probability, given the proportion of test subjects for the contrast being tested. The P‐value is shown from the exact binomial test, with the alternative hypothesis = “grea [...]

Paper: PMC6850193
